Paper: PMC10643470
Source: Rummagene, which extracts columns of genes from supplementary tables. Genes are given as human symbols even where the study used another organism, and not in the table's order.

Column: 41467_2023_Article_42876.nxml--Enzyme
Caption: To assess selectivity against DUBs and other cysteinyl proteases, the USP30i MTX**1**  Selectivity of MTX115325 USP30iUSP2JOSD1Cathepsin LUSP21 CDUSP16USP25USP6USP28USP10Cathepsin KUSP32USP22USP36 CDJOSD2ATXN3LCathepsin BUSP47Cathepsin VCathepsin SUSP19USP11USP8USPL1MINDY3USP24VCPIP FLOTUD6AUSP48OTUB1/UBCH5BYOD1CYLDCEZANNE1SENP2 CDUchL5USP4USP12/UAF1USP34 COREOTUD1 CDUSP35UchL1UchL3USP9xUSP46/UAF1SENP1 CDOTUB2USP7BAP1OTUD5(p177S)USP13MINDY2OTUD3 CDUSP15USP14USP1TrabidUSP20USP5OTUD6BSENP6
Genes (36): USP35 USP32 USP47 USP10 JOSD2 USP19 USP8 USP16 USP20 OTUD6A BAP1 JOSD1 OTUB2 USP7 CYLD USP14 USP48 USP15 USP24 OTUD6B USP22 USPL1 ATXN3L USP4 USP28 USP2 USP5 USP13 MINDY2 USP1 SENP6 USP11 MINDY3 YOD1 USP25 USP6
